Source: Rummagene, which extracts columns of genes from supplementary tables. Genes are given as human symbols even where the study used another organism, and not in the table's order.

Genes (14): FST PRKG1 KRT17 CXCL12 ACKR1 NCKAP1L SOCS2 CTSG PTGER3 WNT2 ITGB2 EPHB6 SNCA RLN1
Column: NIHMS1930095-supplement-Supplementary_Tables_1-49.xlsb-S47-Table_S47_Custom_gene_sets

Paper: PMC10516132
